Source: Rummagene, which extracts columns of genes from supplementary tables. Genes are given as human symbols even where the study used another organism, and not in the table's order.

Genes (85): AGR2, GSTM1, SLC40A1, SCUBE2, STK11, ELOVL5, CELSR1, XBP1, CA12, CDH1, SLC5A6, NAT1, BTG3, TYMS, RAD51C, CLDN4, KRAS, BRCA1, TOP2A, TCF7L1, MAPT, IGFBP2, UBE2T, CDKN2B, GSTM3, ZNF217, BCL2, FZD7, UBE2C, GPR160, CCNE1, CLDN7, KIF13B, RAD17, BCL2A1, RRM2, PCNA, CDK4, MMP11, TP53BP2, RB1, BAG1, CENPA, AKT3, ID4, RAD50, BRCA2, MIA, SFRP1, MDM2, EXO1, AR, MKI67, CDH3, BIRC5, EGFR, CENPF, CTPS1, PGR, SLC39A6, PTEN, SLC9A3, AVEN, MYB, PIK3CA, TSPAN13, RAD51B, EPCAM, UIMC1, AGR3, GALNT7, BCL11A, ERBB2, S100A11, NUF2, GATA3, NDC80, CDC6, ABCC3, WIPF2, ESR1, CCNB1, COX6C, CCND1, SLC7A6
Column: pone.0051719.s007.xlsx-Supplementary_Table_3-Gene
Caption: Lastly, we examined the frequency of micro-aberrations for each of the 128 genes tested (**Table S3**)  Micro-aberration information table. Table containing information on all micro-aberrations identified using the defined parameters described in this manuscript from the tiling array. Information for each listed micro-aberrant segment includes Sample name, Subtype, Affected gene, Start position, Stop position, and Average log-ratio for the segment.(XLSX)  Click here for additional data file

Genes (128): EPCAM, CCND1, PTTG1, EGFR, FOXC1, E2F1, MYBL2, VEGFD, NDC80, PRC1, CDKN2A, SFRP1, IGFBP2, SCUBE2, UIMC1, FBP1, CLDN4, PCNA, COX6C, ERBB2, BCL2A1, CDH3, ORC6, AVEN, BCL11A, CDCA8, SLC5A6, CA12, ID4, TSPAN13, BRCA1, TCF7L1, GPR160, RB1, UBE2C, BIRC5, STK11, PHGDH, GSTM1, SPDEF, ELOVL5, KIF2C, NUF2, GALNT7, PGR, XBP1, PIK3CA, CENPA, RAD51C, MMP11, SLC40A1, AR, CDH1, CLDN7, SLC9A3, AURKA, FZD7, TP53BP2, MIA, BRCA2, KRT19, NAT1, ABCC3, RRM2, CDK4, SLC39A6, ZNF217, TK1, SLC7A6, CCNE1, TP53, CDKN1B, FOXA1, CDC20, KRT5, CENPF, KPNA1, RARA, PTEN, VEGFA, FGFR4, UBE2T, S100A8, BAG1, EXO1, BCL2, GATA3, REEP6, IGF1, BTG3, RAD51B, MAPT, WIPF2, RAD17, MDM2, S100A9, P4HTM, KRT18, MYC, S100A11, GRB7, KRAS, ESR1, CDKN2B, KIF13B, CKS2, CCNB1, AGR3, AGR2, RACGAP1, RAD50, TAP1, KRT14, MYB, MKI67, TOP2A, TYMS, CELSR1, AKT3, CTPS1, KRT8, GSTM3, BUB1, CDC6, KRT17, CEP55, CFLAR, YBX1
Column: pone.0051719.s006.xlsx-Sheet1-Gene_Name
Caption: well as the region 150 kb upstream and downstream of each of these genes (**Table S2**)  Gene list, tiling array coverage, and analysis windows. List of the 128 genes on the tiling array with EntrezGene ID along with their genomic coordinates by NCBI build 36.1 (hg18) of the reference human genome. Coordinates are also provided showing the total coverage on the tiling array for each gene as well as the +/−5 kb analysis window that was used.(XLSX)  Click here for additional data file

Paper: PMC3524128
